Paper: PMC4598638
Source: Rummagene, which extracts columns of genes from supplementary tables. Genes are given as human symbols even where the study used another organism, and not in the table's order.

Column: v1.xml-Table_1-mRNA
Genes (13): SLC39A8 SLC39A14 SLC39A9 SLC39A10 SLC39A5 TFRC SLC39A7 SLC39A13 SLC39A12 SLC39A11 SLC39A6 BMP6 SLC39A1
